Source: Rummagene, which extracts columns of genes from supplementary tables. Genes are given as human symbols even where the study used another organism, and not in the table's order.

Genes (6): GAST, NTS, PRSS1, CTAG2, GNG4, PRSS3
Column: ol-18-05-4778.nxml--Gene_name
Caption: at least three topological analysis methods, including CTAG2, NTS, GNG4, GAST, PRSS1 and PRSS3 (**Table II**)  Hub gene score according to the four topological analysis methodsCTAG2NTSGNG4GASTPRSS1PRSS3

Paper: PMC6781590
